Source: Rummagene, which extracts columns of genes from supplementary tables. Genes are given as human symbols even where the study used another organism, and not in the table's order.

Genes (10): STAT3, ICAM3, LYL1, STAT5A, MAP4K1, ETV7, FES, SLC15A3, CRIP1, RIPK3
Column: 12935_2020_Article_1181.nxml--Gene
Caption: the maximum significant correlation between survival, and high and low risk samples (p = 0.00035761**2**)  The 10 genes prognosis relevant genes used for risk model constructionRIPK3STAT5ALYL1CRIP1ICAM3ETV7FESMAP4K1SLC15A3STAT3

Paper: PMC7106745
